Paper: PMC11529413
Gene lists read by software from the paper's tables and supplementary files (Rummagene). Names were converted to human gene symbols, whatever the organism studied; row order is not kept.

Column: TMCB_44_2399766.nxml-Table_1-Gene
Genes (14): FGFR3, INHBA, CXCL10, FGFR4, IL6, CXCL8, RPL27, ISG15, STAT2, FGFR2, DUSP6, RSAD2, ISG20, FGFR1
